Paper: PMC8215272
Source: Rummagene, which extracts columns of genes from supplementary tables. Genes are given as human symbols even where the study used another organism, and not in the table's order.

Column: fped-09-669116.nxml--Gene_symbol
Caption: IL2 STAT5, IL6 JAK/STAT3, TNFα via NFKB, and KRAS signaling were the most significant (**Table 8**)  Pediatric active vs. inactive localized scleroderma sample comparison identifies gene enrichment groups of interestCALD1FSTL1CDH2FBN2SPARCANPEPITGB3MYL9ITGB5SH3BGRL2GATA1SELPFAHSLC2A3IGF1RPIM1CBLPF4IL1R2IL17RAACVRL1IL1BIFNGR2TMEM158F13A1BPGMGYPCPLEK2TFPIPLVAPPTGS2PFKFB3BCL6TNFRSF9BCL3IRS2PTPREFOSL2
Genes (38): ACVRL1, ANPEP, BCL3, BCL6, BPGM, CALD1, CBL, CDH2, F13A1, FAH, FBN2, FOSL2, FSTL1, GATA1, GYPC, IFNGR2, IGF1R, IL17RA, IL1B, IL1R2, IRS2, ITGB3, ITGB5, MYL9, PF4, PFKFB3, PIM1, PLEK2, PLVAP, PTGS2, PTPRE, SELP, SH3BGRL2, SLC2A3, SPARC, TFPI, TMEM158, TNFRSF9

Column: Table_1.XLSX-Table_1_All_LS_vs_HC_DEG-Supplemental_Table_1_Full_DEG_list_of_RNAseq_comparing_expression_between_pediatric_healthy_and_localized_scleroderma_skin_samples_n_3_753_genes
Caption: A (mean average) as the mean of normalized counts (on the x-axis) (Figure 3A) (**Supplementary Table 1**)  Click here for additional data file
Genes (884): ABAT, ABCB11, ABRA, ACCSL, ACE2, ACTA1, ACTG2, ACTL6B, ACTN2, ACVR1C, ADAM21, ADGRG7, ADH1C, ADIPOQ, ADORA2A, ADRA1B, AGBL1, AGR2, AGXT2, AHCY, AKR1C4, AKR7L, ALB, ALDH1B1, ALDH1L1, ALDH8A1, ALDOB, ALKAL2, ALLC, ALPG, ALPI, ALS2CL, AMBP, AMDHD1, ANKRD23, ANKRD30A, ANKRD55, ANKS4B, ANXA13, ANXA8, AOC2, APOA5, APOB, APOBEC3A, APOC3, APOH, AQP7, ARHGEF39, ARPP21, ASB5, ASGR1, ASPNAT, ASTL, ATAD3B, ATP1A4, ATP2A1, ATP2B3, ATP5MC3, ATP5MGL, ATRNL1, B3GALT1, BANK1, BATF2, BBLN, BCAN, BDKRB2, BEND5, BFSP2, BHMT, BHMT2, BICDL2, BIRC7, BRICD5, BRINP2, BTNL9, C10orf71, C11orf21, C11orf42, C12orf42, C15orf62, C17orf78, C1QTNF7, C8A, C8B, CA3, CA8, CABCOCO1, CABP2, CACNA1A, CACNA1E, CACNG7, CALML5, CAMK2N1, CAMKV, CARD14, CASP14, CASP5, CAVIN4, CCDC154, CCDC177, CCDC181, CCL11, CCL17, CCL22, CCL24, CD101, CD19, CD22, CD244, CD5L, CDH17, CDH2, CDHR1, CDK2AP2, CDO1, CDRT15, CDX2, CEACAM5, CELA2B, CELA3A, CELA3B, CELF4, CELF5, CEP295NL, CES3, CES4A, CETP, CFAP119, CFHR1, CHAC2, CHPT1, CHRDL2, CHRM2, CIDEC, CIMIP2B, CKM, CKMT1A, CKS2, CLCA1, CLCN4, CLDN18, CLDN20, CLDN22, CLDN3, CLDN7, CLEC17A, CLEC4F, CLEC4G, CMTM1, CNPY1, COL11A1, COL19A1, COL7A1, COL8A1, COLEC10, COLEC11, CP, CPB1, CPB2, CPLX2, CPN1, CPNE7, CR2, CRLF2, CSF3, CSNK1A1L, CSNK2A3, CTAGE6, CTCFL, CTSE, CTSW, CXCL10, CXCL11, CXCL13, CXCL6, CYP2A7, CYP2C9, CYP2D6, CYP2F1, CYP3A4, CYP3A43, CYP3A7-CYP3A51P, CYP46A1, CYP4A11, CYP7A1, DAB1, DAZ4, DAZL, DCT, DDC, DEFA5, DEFA6, DEFB128, DHDH, DIO1, DLGAP3, DMBT1, DMKN, DNAAF3, DNAH3, DPYS, DSG4, DUOXA1, DUOXA2, DUX4, DYNLL2, EEF1A2, EFCAB8, EIF2S3B, EIF4EBP3, EIF5AL1, ELANE, ELAVL3, ELOA2, ELOVL2, EMC6, ENPP3, ENTPD8, EPS8L1, ERC2, ERN2, ESPN, ETNK2, ETNPPL, EVA1A, EVPL, F13B, F9, FABP1, FABP4, FABP9, FAM177B, FAM181B, FBN3, FBXL8, FBXO24, FBXW10, FCMR, FCRL1, FDCSP, FFAR2, FGA, FGF17, FGFR3, FGG, FGGY, FGL1, FHAD1, FKBP6, FLG, FOXA1, FOXA2, FOXA3, FOXD2, FOXD4L1, FOXD4L3, FOXD4L4, FOXF2, FOXI3, FRG2C, FSCN2, FTCD, G0S2, G6PC1, GABBR2, GABRA1, GAD1, GAPT, GATA4, GBP7, GC, GCG, GCK, GCKR, GCLM, GDF15, GGTLC2, GJB1, GJD4, GLP1R, GLRA3, GLS2, GLUD2, GNAT1, GNMT, GOLGA6D, GOLGA6L9, GOLGA8M, GOLGA8Q, GP2, GPAM, GPR152, GPR15LG, GPR25, GPR61, GPR84, GPRIN2, GPX2, GPX5, GREM1, GRIK5, GRIN2A, GRM1, GRM5, GRM8, GSDMC, GSTA1, GSTA5, GSTM5, GTF2A1L, GYG2, GZMH, H2BC15, H3C1, H3C13, H4C12, H4C9, HABP2, HAND2, HAO1, HBE1, HCAR2, HCAR3, HEATR9, HEPACAM, HEPACAM2, HEPHL1, HGD, HGFAC, HHIP, HKDC1, HLA-G, HMGCS2, HNF1A, HNF1B, HNF4A, HNF4G, HNRNPCL1, HOXB13, HOXB9, HOXC11, HOXD13, HPCA, HPD, HPN, HPR, HS3ST3B1, HSPA1L, IFNG, IGFBP2, IGIP, IHH, IL12B, IL13RA2, IL21, IL36G, IL7R, IL9R, ILDR2, INHBE, INS, INSC, ITIH1, ITIH2, ITLN1, ITLN2, IVL, JMJD7, JSRP1, KBTBD11, KCNA1, KCNA7, KCNH2, KCNIP2, KCNJ11, KCNK3, KCNN2, KCNU1, KCNV2, KDM4E, KHK, KIF4B, KIF6, KIR2DS4, KLB, KLF15, KLHDC7A, KLHL17, KLHL31, KLHL40, KLHL41, KLK12, KLK14, KLRB1, KLRC3, KLRC4-KLRK1, KPLCE, KPRP, KRABD2, KRT1, KRT13, KRT2, KRT26, KRT27, KRT28, KRT3, KRT31, KRT33A, KRT33B, KRT34, KRT35, KRT37, KRT38, KRT71, KRT72, KRT74, KRT8, KRT81, KRT82, KRT83, KRT85, KRT86, KRTAP1-1, KRTAP1-3, KRTAP1-5, KRTAP10-1, KRTAP10-10, KRTAP10-11, KRTAP10-12, KRTAP10-2, KRTAP10-3, KRTAP10-4, KRTAP10-5, KRTAP10-6, KRTAP10-7, KRTAP10-8, KRTAP10-9, KRTAP12-1, KRTAP12-2, KRTAP16-1, KRTAP19-1, KRTAP2-1, KRTAP2-4, KRTAP3-1, KRTAP3-2, KRTAP3-3, KRTAP4-1, KRTAP4-11, KRTAP4-12, KRTAP4-2, KRTAP4-4, KRTAP4-5, KRTAP4-6, KRTAP4-7, KRTAP4-8, KRTAP4-9, KRTAP5-1, KRTAP5-10, KRTAP5-11, KRTAP5-2, KRTAP5-3, KRTAP5-4, KRTAP5-5, KRTAP5-8, KRTAP6-3, KRTAP9-2, KRTAP9-3, KRTAP9-4, KRTAP9-8, KRTAP9-9, L1TD1, LAIR2, LCE1A, LCE1B, LCE1C, LCE1D, LCE1E, LCE1F, LCE2A, LCE2D, LCE3E, LENG9, LEP, LGALS12, LGALS4, LGALS7, LGI3, LHB, LIPC, LMOD2, LMOD3, LOXHD1, LPL, LTB4R, LTB4R2, LY6G6D, LY6H, LYG2, MAB21L4, MAGIX, MAT1A, MB, MBD3, MCHR1, MDGA1, MEP1A, MEP1B, MGAM, MGAM2, MGAT4C, MIA2, MISFA, MLANA, MLC1, MMD2, MMP12, MS4A1, MS4A14, MSR1, MST1R, MT-ATP6, MT-ATP8, MT-CO1, MT-CO2, MT-CO3, MT-CYB, MT-ND1, MT-ND2, MT-ND3, MT-ND4, MT-ND4L, MT-ND5, MT-ND6, MTTP, MUC13, MUC4, MYBPC1, MYBPC2, MYBPH, MYF6, MYH2, MYH7, MYL1, MYL11, MYL2, MYLK2, MYO18B, MYO7B, MYOM2, MYOM3, MYOZ1, MYPN, NAALADL1, NALF2, NANOS1, NEB, NECAB1, NETO1, NEU2, NIBAN3, NKX2-3, NLRP14, NMUR2, NPIPA2, NPIPB8, NPY4R, NR5A2, NRAP, NRN1, NSG2, NTF3, NTRK1, NTS, NUTM2E, OGDHL, OLFM3, OLFM4, OLR1, OMP, ONECUT1, ONECUT2, OR10A2, OR10A5, OR10V1, OR13D1, OR2L5, OR2T2, OR2T34, OR52I1, OR56A5, OR5D18, OSM, P2RX3, PABPC3, PADI3, PAGE2B, PANK1, PAQR9, PATE3, PAX5, PCBP3, PCDH11Y, PCDH15, PCDHA7, PCK1, PCSK1, PCSK2, PERM1, PGAM2, PGK2, PGRMC1, PHF21B, PHGR1, PIANP, PIERCE2, PIGBOS1, PIGR, PKLR, PLA2G12B, PLA2G3, PLD5, PLIN1, PLIN4, PLS1, PMEL, PNLIPRP2, PON1, POTEE, POTEF, POTEI, POU3F3, PPP1R1A, PPP1R3A, PRDM9, PRH1, PRIMA1, PRKAA2, PRODH2, PRPS1L1, PRRG3, PRRT2, PRRT4, PRSS1, PRSS48, PRSS53, PSG11, PSG2, PSG3, PSG5, PSG6, PSG7, PSG8, PSG9, PTGER1, PTPRD, PTPRN, PTPRR, PURG, PVALB, PYGM, PYURF, PYY, RAB40AL, RAET1L, RBP2, RDH16, REC114, REG1A, REG1B, REG3A, REG3G, REG4, REP15, RET, RETNLB, RFPL4A, RHOV, RHOXF2, RIMBP3, RNASE8, RNF128, RNF225, RPA4, RPL10L, RPS4Y2, RPTN, RUMY3, RYR1, SALL1, SARDH, SATL1, SBSN, SCG5, SCN1A, SELE, SELENOT, SEMA4G, SEPHS2, SERHL2, SERINC4, SERPINF2, SETSIP, SFTPC, SH3GL2, SIM1, SIM2, SIX1, SIX3, SLC10A2, SLC12A5, SLC13A1, SLC16A2, SLC17A2, SLC17A4, SLC17A8, SLC18A1, SLC1A2, SLC1A6, SLC22A2, SLC25A10, SLC25A2, SLC25A47, SLC26A3, SLC27A2, SLC28A2, SLC29A2, SLC2A2, SLC30A10, SLC34A3, SLC35D1, SLC35G5, SLC38A4, SLC39A14, SLC39A5, SLC44A4, SLC47A2, SLC4A10, SLC4A4, SLC5A11, SLC5A2, SLC5A5, SLC6A11, SLC6A13, SLC6A15, SLC6A17, SLC6A19, SLC6A20, SLC7A10, SLCO1A2, SLFNL1, SMDT1, SMIM10L1, SMPX, SMYD1, SNAP25, SOAT2, SOX10, SOX21, SP8, SPACA3, SPAG4, SPATA31A1, SPATA31F1, SPDYE15, SPDYE17, SPIB, SPIC, SPINK4, SPINK8, SPIRE2, SPRR3, SPTA1, SRY, SSX2, STARD10, STRA6, STYK1, SULT1C2, SYN1, SYT1, SYT16, SYT3, TAC1, TAF1L, TAS2R50, TAS2R60, TAT, TBC1D3, TBC1D3B, TBC1D3C, TBC1D3E, TBC1D3F, TBC1D3I, TBPL1, TCHH, TCHHL1, TCL1A, TCN1, TDO2, TEDC1, TERB2, TFF3, TGM6, TIFAB, TLNRD1, TM4SF20, TM4SF4, TM9SF1, TMEM252, TMEM86B, TMEM97, TMIGD2, TMOD4, TMPRSS6, TNFRSF6B, TNFSF11, TNNC1, TNNC2, TNNI2, TNNT1, TNNT3, TPTE2, TRARG1, TRIM54, TRPA1, TRPC3, TRPM1, TRPM5, TRPV6, TSPAN1, TSPAN12, TSPAN8, TSPO2, TSPY10, TTC16, TTC36, TTN, TTPA, TTR, TUBB8B, TUG1, TYR, TYRP1, UCP3, UGT2B10, UGT2B15, UGT2B7, UNC45B, UPP2, UROC1, USH1C, USH1G, USP17L2, USP17L22, USP17L3, VCX, VCX3A, VIL1, VMO1, VPREB3, VSIG8, VTN, WDR97, WFDC1, WFDC11, WFDC12, WFIKKN1, WNT2, WNT5A, WNT8B, XDH, XIRP1, XIRP2, ZC2HC1B, ZG16, ZIC1, ZNF254, ZNF280B, ZNF334, ZNF385B, ZNF683, ZNF860, ZP1, ZSCAN5B

Column: Table_1.XLSX-Table_3_IRGS_List-Unnamed_1
Caption: A (mean average) as the mean of normalized counts (on the x-axis) (Figure 3A) (**Supplementary Table 1**)  Click here for additional data file
Genes (175): ADAR, ADRM1, APOL6, BATF2, BEST1, BHLHE40, BST2, BTG3, C3AR1, CASP4, CASP8, CCL2, CCL4, CCL5, CCRL2, CD14, CD274, CD44, CD74, CD80, CD83, CD86, CEBPD, CIITA, CMKLR1, CMPK2, CSF1, CSF2, CX3CL1, CXCL10, CXCL11, CXCL2, CXCL3, CXCL9, CYBB, DDX60, DHX58, EIF1, EPSTI1, FOSL1, GBP2, GBP4, GCH1, GMPR, GNA15, GPR132, GPR18, GZMA, HLA-A, HLA-B, HLA-C, HLA-DMA, HLA-DQA1, HLA-DRB1, HRH1, ICAM1, IDO1, IFI27, IFI30, IFI44, IFIH1, IFIT3, IFNAR2, IL10, IL10RA, IL12B, IL15, IL15RA, IL2RB, INHBA, IRAK2, IRF1, IRF4, IRF5, IRF7, IRF8, IRF9, ISG15, ITGB7, KCNA3, KLF10, KLF2, KLRK1, KYNU, LAMB3, LAMP3, LAP3, LCK, LCP2, LPAR1, MEFV, MSR1, MX1, MX2, MYD88, NCOA3, NFKB2, NFKBIE, NLRC5, NLRP3, NOD2, OAS1, OAS2, OAS3, OASL, OGFR, P2RX7, PARP12, PARP14, PARP9, PFKFB3, PFKP, PIK3R5, PIM1, PLAU, PLAUR, PLEK, PSMB10, PSMB8, PSMB9, PSME2, PTAFR, PTGER4, PTPN6, PTPRE, PTX3, RASGRP1, RELB, RGS16, RHOB, RIGI, RNF144B, RNF213, RNF31, SAMD9, SAMD9L, SCARF1, SELE, SEMA4D, SERPINB8, SGMS2, SLAMF1, SLAMF7, SLC16A6, SLC2A3, SLC7A1, SOD2, ST8SIA4, STAB1, STAT1, STAT2, STAT4, STAT5A, TAP1, TAPBP, TLR1, TLR2, TNC, TNF, TNFAIP2, TNFRSF1B, TNFRSF9, TNFSF10, TNFSF9, TRAF1, TRAFD1, TRIM21, TRIM26, UBE2L6, VCAM1, WARS1, XAF1, XCL1, ZBP1, ZNFX1
